Source: Rummagene, which extracts columns of genes from supplementary tables. Genes are given as human symbols even where the study used another organism, and not in the table's order.

Genes (38): ATM, BAX, IKBKB, ENDOG, DFFB, FADD, CASP3, IL3, CFLAR, IL1A, APAF1, CASP6, BIRC3, AKT1, IL1RAP, CAPN1, BCL2, AKT3, CASP9, CASP7, BCL2L1, IL3RA, IL1R1, CAPN2, AKT2, IL1B, CSF2RB, BAD, CYCS, FASLG, BID, CHUK, CASP10, DFFA, FAS, BIRC2, CASP8, IKBKG
Column: Data_Sheet_1.pdf-0-AIFM1

Genes (38): PRKAR2B, RELA, PPP3CA, PRKAR2A, MAP3K14, PIK3R5, TNFRSF1A, MYD88, NFKB1, TNFRSF10A, PIK3R1, PIK3R2, PRKACG, NTRK1, TNF, TRAF2, RIPK1, PRKAR1B, TNFSF10, PPP3R2, PPP3R1, PIK3CG, NFKB2, PRKACB, TP53, PPP3CC, PPP3CB, PIK3CA, TNFRSF10C, PRKAR1A, TNFRSF10D, PRKACA, PIK3CB, PIK3CD, TRADD, NFKBIA, PIK3R3, TNFRSF10B
Column: Data_Sheet_1.pdf-0-IRAK4

Paper: PMC13500570
